Paper: PMC8546542 (part 2 of 2)
Source: Rummagene, which extracts columns of genes from supplementary tables. Genes are given as human symbols even where the study used another organism, and not in the table's order.

Column: mbio.02062-21-st001.xls-SupplementaryFile1-HCAE_Fn71_only_upregulated_DE_genes
Genes (38): NUP42, TMED7, PELI1, WDR75, NKD1, TBX20, ZWILCH, PAQR3, LINS1, SATB2, MMP16, NBPF10, CPEB4, CLDND1, MTSS1, VPS37A, MEF2C, DRP2, TNFRSF25, RBMXL1, PPTC7, DOCK4, IDI1, PKP3, LRCH1, TENM3, PTGS1, PDE8A, MAP3K21, HIVEP1, MLLT11, KCNG3, MRPL33, RADIL, CASKIN1, PRPS2, ZDHHC11, PRMT9

Column: mbio.02062-21-st001.xls-SupplementaryFile1-HCAE_Fn73_only_upregulated_DE_genes
Genes (58): TFRC, EEIG2, C12orf60, RPS25, RNF213, SRGN, FAS, STARD3NL, CFAP91, TENT5A, MARCHF5, SEC61G, TDRD7, NDUFV2, ATP1B3, ADAMTS4, UBE2E1, TRIM69, MTHFD2L, TMEM14A, APOL6, ENTPD7, VHL, ZNF483, ATP13A3, GCLM, TMEM140, DYNLT1, MREG, OSMR, DDX60L, WDFY2, CA13, ALKBH1, GABARAPL2, EFCAB13, SLC19A2, PLEKHA2, MEMO1, ACACA, LRRC1, AMD1, PTHLH, PPP2CA, JAK2, RPS23, STARD4, CLDN23, ABRACL, RAB11A, P2RY6, PRDX1, NXPE3, MAPK13, RPL35A, TEX10, NIPA2, PPP2CB

Column: mbio.02062-21-st001.xls-SupplementaryFile1-All_condition_downregulated_DE_genes
Genes (16): AP5S1, FANCE, ARFGAP2, DCAF8, ERMAP, ZBTB3, L3MBTL2, MXD3, TTC31, KLF15, KAT7, ING4, AP3M2, LPIN2, TAF8, CDKN2C

Column: mbio.02062-21-st001.xls-SupplementaryFile1-HCE_conditions_downregulated_DE_genes
Genes (73): SUV39H1, PATZ1, TFAP4, KITLG, KCNJ8, ARMC5, ESRP2, ZBTB40, FGD3, PRR15L, AMOTL2, LRFN4, DKK3, DEAF1, LMNB1, TMEM101, SP5, CTDSP1, CARD8, PHF2, TNFRSF19, DDX59, NAB2, KCNQ2, TGFBRAP1, RXRB, KAT5, SCYL3, MXD4, NAIF1, GLT8D1, MSL1, TMEM250, GPER1, USP19, GLYCTK, TMEM80, MMP24, ZNF497, ZFYVE21, PLD6, SLC8A1, UBL4A, HGH1, SEMA3A, DENND2D, RBBP8NL, PHF19, KEAP1, NOD1, ING5, CAMKK1, ETS2, CDCA8, ZMYM3, C9orf152, PXDC1, KLHDC7A, DOLPP1, B4GAT1, KIF20A, TAF6L, ASCL2, ID1, DBP, CDKN1B, TRMT2B, PHF7, SMAD7, RNF135, TYSND1, PDHX, ABHD15

Column: mbio.02062-21-st001.xls-SupplementaryFile1-HCAE_conditions_downregulated_DE_genes
Genes (122): PRR15, HPS4, MSH6, CITED2, CCDC25, ZNF33B, KIF15, BTBD8, CDK5RAP2, ZNF830, ERCC5, SP1, FAM161B, SCAPER, DNAAF10, SIM1, SLC4A4, ABCA8, MED23, ASTE1, SMAD6, DENR, CHAMP1, ESPN, ZNF407, NEXN, CWF19L2, DDR2, KDM5D, ERBB3, DYRK1B, TSC22D3, IFT38, PPL, MTERF4, ANKZF1, KIF24, RYR1, PCMTD2, PRICKLE1, CACNG6, CSTF2T, PPFIBP2, SECISBP2, MECOM, JDP2, ANKRD26, ZNF641, SREK1, HOXB3, HTATSF1, MIER1, CFAP184, DDIT3, ANP32E, RNF20, NKAPD1, BTBD19, RTEL1, CEP68, CHAC1, ATF7, TMCO6, GOLGA6L9, RNF217, C21orf58, USP49, UPF3A, ATOSA, PABPC1L, CNTRL, RBM5, BUB1B, BRCA1, IFT54, HIRIP3, NBPF1, DACT1, FRAT1, RTL10, PDCD4, MAPDA, ZRANB2, JRK, FAM181B, GPT2, PABIR1, CDAN1, CHD6, BRCA2, LMO7, PDCD7, PKD2, NINL, CFDP1, DNMT1, SEPTIN7, CTR9, TSPYL4, VMAC, RGS12, PCDH10, THRAP3, TOR2A, PCDH7, PNMA1, SCAF8, KANK1, GDF7, OSBPL7, ARMCX5, FBF1, BLTP3A, HMGB2, ANP32B, ARHGEF35, ZACN, NDRG4, ABCC10, CLEC14A, SESTD1, PPIG

Column: mbio.02062-21-st001.xls-SupplementaryFile1-Fn23726_conditions_downregulated_DE_genes
Genes (11): INTU, GANC, NEMP2, LRRC27, ECHDC2, THNSL1, NNAT, MUTYH, BICRAL, KDM8, PRDM10

Column: mbio.02062-21-st001.xls-SupplementaryFile1-HCE_Fn23726_only_downregulated_DE_genes
Genes (63): EPM2A, PDP2, EFNA5, CMPK2, ZXDB, RHNO1, LIPE, TMEM79, MGAM, NHLRC3, AFAP1L1, SYT8, TMEM184A, GPRIN2, FSIP2, B9D2, ZNF618, MAU2, KLHDC2, SLC9A2, URGCP, FOXJ2, CECR2, CRB2, ZCCHC3, ZFP36L2, SHLD1, ZNRF3, EBAG9, FAM120C, ZNF839, RAB26, KLHL24, SFMBT1, COX20, LZTS2, SULT1A1, TMX4, ZNF318, MAP3K21, BRICD5, CC2D2A, NEURL1B, SYNRG, TCP11L2, SNX21, SRR, INTS6, ZNF532, IKZF4, ANGPTL2, ZNF704, CHST15, KICS2, MSANTD2, DNAH1, KLHL35, TUBGCP3, GGACT, GLE1, VCAN, HK2, ZNF628

Column: mbio.02062-21-st001.xls-SupplementaryFile1-HCE_Fn71_only_downregulated_DE_genes
Genes (96): CCNF, TMEM192, FBXW9, ZBTB1, CCNA2, TGFB1I1, YY1, ARHGEF10, TAF1D, HBP1, SLC7A2, CPPED1, MIPEP, SLC38A2, PARL, GATB, MAOA, YARS2, PPP1R7, HMGXB4, ZBTB2, HIPK3, OIP5, ERMARD, EMG1, PPCS, ZBTB44, DSC2, EEF2KMT, METTL17, LIN52, UNC50, KBTBD2, PRKAG1, CASP6, EMILIN1, BOC, SMAGP, EMILIN2, DCK, MAPK7, GNE, TMEM106B, NIPSNAP3A, ATXN10, RASA2, GTF2I, ADI1, LBR, PPIL1, RBL2, MRPS27, SLC17A5, CENPO, BARD1, HENMT1, EIF2B1, GALC, RDH5, MAT2B, TIGD1, H3C6, TYMS, TXNRD3, INTS14, CCNG1, LETMD1, PPIC, AP3S2, MTARC1, RPL17-C18orf32, ZNF32, STARD13, ERMP1, CZIB, METAP1D, ZSCAN12, MRPL15, PSTK, PIF1, CAMKK2, DARS2, FAM156A, CTDSPL, MSTO1, GPRASP3, ZCCHC4, CCDC142, IFI44L, ANGEL1, TARBP2, MAP3K4, TOE1, RPA2, CENPA, CENPN

Column: mbio.02062-21-st001.xls-SupplementaryFile1-HCE_Fn73_only_downregulated_DE_genes
Genes (76): TIPE1, GUCD1, RETREG2, REEP4, FEM1A, NUDT2, SPAG7, CIAO3, ARMC6, BRF2, ZMYND19, MEPCE, LOC102724023, SAC3D1, ID3, PHGDH, THEM6, SPAG5, ISX, NDUFS2, ABCB8, MAB21L4, ALG14, RAN, PUF60, TP73, SLC25A42, P3H4, CDT1, ZBTB22, ARHGEF17, CARD9, DNAJB12, POLDIP3, NR1D1, PRDM11, CHST14, GTPBP6, LARS2, TAGLN, PXMP4, LEMD2, RNF26, BCL2L1, PGP, NAGLU, FAAP24, FZR1, ARMCX6, TBL2, CLN3, HDAC7, SDR39U1, SMTNL2, MRPL49, PKN3, SUPT4H1, HDDC3, IGF2BP1, DDN, TRIB3, TARS2, FNDC11, CSTF2, DHX30, CCDC51, URAD, TMEM223, MBD3, SMIM7, CACNG4, PRMT2, TMCO4, LRRC47, PEX14, HEXA

Column: mbio.02062-21-st001.xls-SupplementaryFile1-HCAE_Fn23726_only_downregulated_DE_genes
Genes (884): RC3H2, SBNO1, ICA1L, CSDE1, TRNT1, MIPOL1, JMJD7-PLA2G4B, FAM217B, TCEA1, LSM11, TIGD2, DICER1, RCN2, KLHL20, CBR4, BPTF, VPS54, POGLUT3, GOPC, GK5, SENP7, GOLGA8A, NEMF, SRSF5, PHIP, PTPN13, TRIM59, KATNBL1, ADAM10, DCTN6, APOOL, HACD4, ATAD5, CEP126, CEP85L, ETAA1, ORC3, CCAR1, CFAP97, ZNF84, ZNF664, CDC42BPA, CMTR2, MAP3K20, HACE1, AKAP5, ZNF28, IQCB1, SLC40A1, AP1AR, LNPEP, FMR1, STXBP4, DNAJC13, CDC7, LIN7C, CEP128, GEN1, C6orf120, LGR4, OSBPL1A, ZBTB35, PPIP5K2, NEDD1, ATP6V1D, BBS7, SUMO1, ZNF37A, FBXL17, RAB18, ALPP, ZNF608, NFYB, UBR1, ALS2, LAMB1, ZEB1, OARD1, DYNC2I1, KIF16B, JMJD1C, LRP2BP, CUL9, DHX36, PIKFYVE, LUC7L3, C1D, KCTD9, CEP295, ITPRID2, CD2AP, KIF5B, CAPN7, TMF1, NBPF11, KAT2B, SETX, CDC5L, CTNNAL1, ZC3H15, DNAJC21, MYCT1, ZBTB37, SREK1IP1, RTKN2, SPDL1, ST6GALNAC3, NARS1, LEMD3, ZMYND8, SVIP, RLF, CHM, ANKRD42, LYSMD3, CPD, SEPTIN10, DOP1A, GTF2H2, GAS2L3, KIF23, ARHGAP18, DNAJC24, KRABD5, RB1, NKTR, SLU7, SLC35A3, ANXA1, LRATD2, ZNF460, CENPF, IGIP, SASS6, PTAR1, EIF4A2, ZNF566, FAM185A, MINDY2, ZNF25, EIF2S2, TDRP, EFR3A, SUPT16H, ZBED6, WDHD1, CCDC43, TBK1, TCAIM, LSM14A, SLK, SSB, ZNF709, FUBP3, FAM111B, ZFP14, MGA, GALNT7, SEC63, KCTD18, RIPOR2, RASA1, FANCM, FAM228B, HELLS, MTDH, SEL1L, HMMR, AKAP11, FPGT, PPP3CA, CEP43, ZNF18, KTN1, KIAA0586, CCPG1, FAM204A, SPECC1L, POU5F2, PIGBOS1, ZRSR2, MAK16, ALKBH8, PAIP2, ZNF251, LRRC7, ORC2, VASH2, LYRM7, KANSL1, ITSN2, CLCC1, CLK1, FAM13B, KNTC1, AGGF1, SNRNP48, DSC3, C9orf85, INIP, SETD2, ZNF638, BBX, CEP350, TMX3, TBC1D8B, SSX2IP, PUS7L, PPP2R3A, RSRC2, GOLGA5, PET117, ZNF813, FERRY3, HAUS6, ERLEC1, MNS1, FNBP4, USP13, ECHDC1, KNL1, ULBP1, DLG1, SRBD1, USP8, ING2, GPRASP1, SCART1, HECTD1, GPR135, ATP2B1, RUNX1T1, RHOBTB1, DDX60, ZNF75A, SACM1L, ZNF546, SANBR, RBM25, ZNF430, THUMPD1, USP33, ZNF510, ZNF260, VPS13C, PARP11, DCLRE1C, ZNF12, LIN54, DNM1L, ACACB, MTERF2, CWC22, SMCHD1, ZNF484, TOPBP1, MSH2, DSCC1, ZGRF1, CLIP1, SENP6, NPIPB4, NUCKS1, LZTFL1, ZNF780B, ALG13, ZDBF2, SPICE1, ITGB1, SMC2, DEPDC1B, DBT, ZNF761, TET2, PBRM1, CALD1, APPL1, PDE4DIP, WRN, SPDYE6, DDX50, PCF11, ZNF700, CARNMT1, ZNF175, AHI1, ALG11, SKIC3, NSL1, FASTKD1, RHOBTB3, SKA2, WASHC4, TASOR, USP34, GFM1, ZNF420, MIA2, POLR3B, ASNSD1, ZNF117, PYROXD1, ZBTB41, SCP2, CHIC1, CDCA2, XRCC2, NPHP3, ALMS1, TET1, CENPE, STXBP3, FER, ZNF397, ZNF621, MON2, RPS6KB1, ZFP62, KBTBD3, NCBP3, NDC80, UBR5, SLTM, SENP2, EXOC1, TRIM24, ABRAXAS1, ATR, KBTBD7, ANKRD36C, RLIM, ZNF624, KRABD2, RSBN1L, ZNF766, DNAJC25, KLHL11, SLC2A11, VPS13B, DDX42, VPS36, EXOC6, TM9SF3, HIBCH, CCDC183, ZNF776, ARHGAP21, FXR1, SGO2, ACBD5, C18orf32, IFT80, ICE2, USP15, ERCC6L2, ZBTB6, STRN3, EHBP1, DNAJB14, UVSSA, EPM2AIP1, RBM6, KIZ, TLR4, LRRC58, C5orf34, ARV1, ZZZ3, HBS1L, HP1BP3, EGFL8, SLC30A9, ATXN7L1, DDIAS, TTC3, ZFP69B, FAM133B, GTF2A1, TP53INP1, VPS50, CACNB4, AASS, ANKHD1, ZNHIT6, GNPDA2, SP3, KATNAL1, DHX29, BBS10, STAM2, IQGAP1, REEP3, ARHGAP5, FIG4, HSDL1, SLC25A46, ZNF138, PLOD2, KMT2E, RBAK, MPHOSPH10, GOLGA6L10, TVP23C, RGPD8, CEP97, CAMSAP2, FAM169A, FAM13A, RFXAP, LDLRAD4, BICC1, ZNF320, MOB1A, LPGAT1, FBXO11, CATSPER2, STAG2, NMD3, ATAD2B, AGAP5, SUZ12, RPGRIP1L, LMAN1, ROCK1, RIOK2, PPP4R3B, PRDM5, PLK4, HMGN5, CPSF2, PJA2, RASSF8, THAP6, LRRC37A3, RAD50, PHAX, NFX1, PDS5B, CDK19, SRSF11, RBM48, COX11, DDX55, ZNF26, TRIM13, UBN2, PLXNB3, ATRX, RALA, EPB41L4A, NUF2, ITGA6, NOSTRIN, CEP83, CCDC125, FAM3C, SRFBP1, POC5, ZNF841, ASPH, RIF1, RIMOC1, ZNF490, INO80D, ZNF66, FAM161A, STOX1, MYO5A, ARFGEF1, THOC1, RNF168, ZNF195, ZNF561, TMEM87A, ATP11C, FBXO25, VPS13A, SMARCA1, KLHL4, NAPG, U2SURP, PPWD1, PALB2, BNIP2, ACADM, PTPDC1, EVI2B, CCDC138, RGPD5, SPAST, LRRC19, DLGAP5, ZNF91, EFL1, B3GALT2, PAXBP1, RNF6, ASPM, NEK1, MTIF3, SPIN1, ACSL4, ANKIB1, SIRT1, ZNF280D, VPS35, SNX2, SESN3, CRNKL1, MLH3, ZSCAN30, ZBTB11, TTN, KATNAL2, CCDC82, TIRAP, ZNF266, SGK3, CEP120, POLQ, SCAI, AKR1C2, TMA16, ATP8A1, GPAM, CBX1, NIPBL, ZBTB26, UGGT2, PRP4K, HTR1B, ORMDL1, POU2F1, NR1D2, HRNR, CDC40, APIP, ZNF224, TOP2B, RIOK1, SMARCA5, LTV1, PARP14, BRWD3, PALS1, PIK3R1, AP4E1, ECM2, CLDN2, ZNF891, KBTBD6, YTHDC2, SLC12A6, OGA, WASHC5, MYO6, IRAK4, USP9Y, SLC5A3, EIF3J, PLCB4, ZC3H14, HNRNPH2, NBEAL1, GTF2E1, DST, SOS2, UBE2Q2, FANCF, UBXN4, CCDC90B, RIOX2, CERT1, IGHMBP2, UBR3, CHURC1, ELK4, MTF2, ZNF184, THAP5, BMS1, RAVER2, RAD17, CYP3A5, ROCK2, TRPM7, BLOC1S6, ASCC3, GPCPD1, GCC2, CPLANE1, STS, MICU2, BBS9, URI1, ZFP3, RANBP2, DBF4, CBX5, PPIL4, APC, DENND10, SMC6, MIS18A, UTY, PAQR6, DIAPH2, STK39, KIF11, CENPK, PIGM, CD109, USP48, ZNF662, PLCL2, MOSPD2, TRAF5, MPDZ, RBBP8, ZNF644, NAA16, ZFP90, NCAPG, SDCCAG8, ANKRD28, FGD4, RAD51AP1, NIN, ZNF382, PATJ, MYCBP2, DSEL, BRWD1, COL4A3, MTIF2, KCNS2, SNED1, ICE1, TLK1, IBTK, ZNF808, PRPF40A, EID1, BCLAF3, DIAPH3, HSP90AA1, SS18, SHLD2, SMC5, DDX46, ZNF675, AGL, FAM8A1, CEP44, IFRD1, TDP2, STRN, MBNL1, UPK3BL2, CCDC150, RCBTB1, KIF21A, KRR1, DYNC1I2, DZIP3, ZNF292, PRIMPOL, N4BP2, TSTD3P, CPAP, NEK2, CCDC15, OBI1, VIRMA, CEP170, SYNE2, SLC26A2, CFL2, WBP4, OPA1, ZNF559, SEMA3D, KIAA1143, GGCT, LPCAT2, METTL14, ZNF717, ZNF507, CDK14, PRKAR1A, ARHGEF12, RUFY2, MIS18BP1, ATM, ZNF160, BCAT1, DOCK11, CIRSR, FKBP5, CDC73, PCDH9, RPF1, MAN1A2, CCDC88A, MCM8, RANBP6, DNAJC10, AGPS, FRG1, VPS4B, CDK12, BORA, RMI1, CREBZF, NIPSNAP2, GTF2H2C, NCBP1, LATS1, ADAM9, ZC3H8, CENPC, GPSM2, LCOR, SETD6, UPB1, STX16, ZNF248, PDS5A, NAA15, EMB, ENTPD5, ADSS2, ACBD3, PARG, MFSD6, ZCCHC9, ZNF678, KCTD3, PRIM1, MTREX, ZNF197, FAT3, TERF1, SPG11, POLA1, FKBP3, PCNP, TMOD3, TMEM47, NRIP2, PPP2R5C, BAZ2B, POLR1F, MPHOSPH9, GOLGA8K, IFT88, PTBP2, MYO5C, KIAA1328, N4BP2L2, NEK5, RABEP1, CCDC186, TATDN1, ZBTB33, ERCC4, TBC1D32, ANGEL2, KIF20B, CUL4B, MYSM1, BAZ1A, SHTN1, PCDHGA9, MTX3, PAPOLG, ABCC4, RMP64, PHACTR2, IFT74, MRE11, PPP1R21, SHPRH, MSL3, NHLRC2, SMC4, CFH, PUM3, KRABD4, RNMT, DOCK9, POLK, EAPP, KANTR, MYLIP, TTC21B, TMEM182, ZNF24, CBX3, TAS2R4, SENP8, SYDE2, BROX, ZNF658, MRFAP1L1, EDRF1, KCNC1, RBPJ, ZNF770, FAT4, RNF146, CUL5, FRYL, SCAF11, CCNL2, GOLGA4, FBXL20, GPD2, ACAP2, POLE2, SLFN12, DHX57, SMIM15, TADA1, YTHDC1, RWDD1, ZNF449, TOGARAM1, ZFYVE16, FAXDC2, RABL3, CHD9, HMGN1, ZNF606, FAIM, ZC3H7A, BLTP1, NCK1, TMEM263, ZNF182, KAT14, ACCS, TBC1D8, USP37, MTR, ZBED5, LRRFIP1, ELF2, UTRN, PRKAA1, MIB1, REV3L, OGN, KCNJ10, HNRNPU, ATG2B, PCLO, CD160, ZNF554, CRYBG3, GPATCH2, DENND6A, FZD1, OXCT1, ZHX1, PHTF2, ONECUT2, ZFHX4, ZNF41, MTBP, DOCK7, PKN2, NAPEPLD, RPS6KC1, KIF3A, RFX7, RABGAP1L, TUT4, NPAT, MEGF9, IMPACT, SCFD1, TMEM242, CD164

Column: mbio.02062-21-st001.xls-SupplementaryFile1-HCAE_Fn71_only_downregulated_DE_genes
Genes (57): TFIP11, PPP1R37, PABPN1, CEP250, FRAT2, DDX54, FTSJ3, MCM9, RNF216, ZNF16, DNAJC17, INPP5B, CHAF1B, SLC35G6, NOP56, ZMAT2, TAF15, C1orf50, DNAJC8, NHEJ1, ZNF341, RABEP2, AMPH, MCM3, GTF2F1, TIMELESS, COBLL1, GLB1L, HAUS8, DKC1, WASHC2C, TEPSIN, GLYR1, SMARCB1, SPIDR, FSAF1, CASC3, OS9, NUDT18, CARS1, TMEM18, CD37, UNC119B, PACSIN3, SRSF4, HNRNPUL2, AHNAK2, CCDC12, HMCN1, RCCD1, CCDC180, CUL7, TRIM68, KNOP1, SSRP1, GAR1, GADD45B

Column: mbio.02062-21-st001.xls-SupplementaryFile1-HCAE_Fn73_only_downregulated_DE_genes
Genes (91): SP2, SYNJ1, MON1B, FANCD2, TTC34, ABITRAM, GTF3C2, MMACHC, RIN3, RIN1, EP400, RNF227, RSPH3, TAF1C, PPP1R3E, LARP7, AMDHD2, PER2, MYO15B, ESCO1, PPP1R13B, DTL, F8A1, NRG1, ATXN7L2, PCED1A, COPS7B, SPDYE2, NDOR1, GRK2, PROSER3, CLASRP, PDPR, SGF29, CPSF7, CRY2, EMSY, ZNF782, DET1, STK3, SETD1A, HAUS5, ZNF713, DHDDS, MARVELD1, PRPF18, ETFRF1, SNAPC5, PROCA1, ARHGAP32, BAG4, THAP1, CATSPER1, FOXC1, TOX, CRTC1, TOM1L2, STK11IP, SETMAR, FAM229A, RPRD2, RIMBP3, RABL2B, PRKAB1, PLEKHA6, WDR81, HOXB2, ATXN2, RNF38, ASB16, S100A1, PLCG2, ZSCAN22, XRCC1, NFIA, ZBED3, CASKIN2, SH3RF2, CAND2, CEP152, PTPN23, MAFB, SPHK2, SHROOM3, ARL4C, ANK1, ACSM3, STRADA, ZNF362, TMC4, TONSL
